Paper: PMC8232892
Source: Rummagene, which extracts columns of genes from supplementary tables. Genes are given as human symbols even where the study used another organism, and not in the table's order.

Column: Data_Sheet_8.CSV--GENE
Caption: Top-100 results of association analysis using log-regression model or the Slavic subgroup combined with VEP results, Protein Expression Atlas normalized expression values for genes harboring polymorphisms and genes associated with male infertility from DisGeNET  Click here for additional data file
Genes (80): ABCB6, ABLIM1, ACSBG1, ADCY1, ADGB, ADGRF5, AKR7A2, COL2A1, CPA1, CRCT1, CSMD2, DCBLD2, DRC4, DYNC2H1, EBLN2, EIF2B3, EIF3F, ELN, ESR2, F7, FKRP, FLI1, GARIN4, GLB1L, GLB1L3, HFE, HMMR, IDH3A, IHH, ITGA10, KLF11, KRT85, LAMA1, LCE5A, LIPC, MAPRE2, MIOS, MLIP, NLRP1, NLRP6, OR4C16, OR56B1, OR5D14, OR8U1, OTOG, PFKL, PIGZ, PINLYP, PTCH2, PTGIS, PTPRB, RAB38, RNF20, RPGRIP1, RTN4IP1, SEMG2, SLC25A26, SLC47A2, SLC6A11, SRRM5, STX8, SUN1, TBC1D26, TEX48, TLCD2, TNFRSF10A, TRMU, TUBA4A, TXK, UBASH3A, VPS35L, VSX2, VWA2, VWA3A, XRCC1, ZAR1L, ZNF132, ZNF23, ZNF524, ZSWIM5

Column: fgene-12-662846.nxml--Gene
Caption: The polymorphism pairwise independence of the spermatogenesis pattern, genotype, and ethnicity was tested (**Table 2**)  Results of χ2 tests for pairwise independence of the spermatogenesis pattern, genotype, and ethnicity of top polymorphisms with high or moderate impact based on VEP results in the joint set (p-value < 10–3) localized in the genes expressing in testis (>1NX)FAM71F1PPP1R15ATRIM45RAB21ATAD5
Genes (5): ATAD5, GARIN1B, PPP1R15A, RAB21, TRIM45

Column: Data_Sheet_7.CSV--GENE
Caption: Top-100 results of association analysis using log-regression model for the Buryat subgroup combined with VEP results, Protein Expression Atlas normalized expression values for genes harboring polymorphisms and genes associated with male infertility from DisGeNET  Click here for additional data file
Genes (71): AASDH, ADAMTS16, ADAMTS17, ADAT3, AIFM3, AMER3, ARL3, BLNK, CAPN13, CC2D2A, CCDC38, CCHCR1, CDH17, COL6A2, CPEB3, CYBA, DCP2, DDC, DNAAF1, DOCK6, FLNB, FSIP2, GAA, GLI2, GRIN3A, HDAC4, JAKMIP3, KIAA1755, KIF26A, KLHL17, KLK10, KLK9, KREMEN2, KRT3, KRTAP4-5, LOXL2, LRP2, LRRC75A, LRRC8E, LRRN2, MAP2K7, MEP1A, NOSTRIN, NOTCH1, NOX5, NPSR1, OAS1, OAS3, PAX9, PCDH15, POU5F1, PSORS1C1, RCC1, RP1L1, SERPINB13, SH3TC2, SNX29, STAT3, SYT8, TAF1C, TCN2, TMEM270, TRPV2, VWF, WASHC5, ZNF214, ZNF429, ZNF471, ZNF615, ZNF618, ZP2
